Paper: PMC3679989
Gene lists read by software from the paper's tables and supplementary files (Rummagene). Names were converted to human gene symbols, whatever the organism studied; row order is not kept.

Column: 1748-717X-8-125.nxml--Gene_and_SNP
Genes (10): ATM, CDKN1A, LIG4, PRKDC, TGFB1, TP53, XRCC1, XRCC3, XRCC4, XRCC5
